Paper: PMC12562549
Gene lists read by software from the paper's tables and supplementary files (Rummagene). Names were converted to human gene symbols, whatever the organism studied; row order is not kept.

Column: cancers-17-03363.nxml-Table_2-Gene_Chi-Squared
Genes (7): PIK3CD CIC BORCS8-MEF2B NUP214 PMS1 AMER1 MKRN1
